Paper: PMC3964310 (part 1 of 3)
Gene lists read by software from the paper's tables and supplementary files (Rummagene). Names were converted to human gene symbols, whatever the organism studied; row order is not kept.

Column: msb201326-s2.xlsx-HDACs1-10-GENE_SYMBOL
Caption: Supplementary Table 2
Genes (186): ACADM, ACIN1, ACTL6A, ADAR, ADD3, ADH5, ADNP, ANKRD11, ANKRD12, APPL1, ARID4A, ARID4B, ARID5B, BBX, BCL11A, BCL11B, BDH1, BEND3, BRMS1, BRMS1L, CCAR2, CCT2, CCT3, CCT4, CCT5, CCT6A, CCT7, CCT8, CDK2AP1, CDYL, CEP57, CHCHD3, CHD3, CHD4, COPB1, CPNE3, CPSF1, CROCC, CSNK2A1, CSNK2B, CTBP1, DDX19A, DDX41, DNAJA1, DNTTIP1, EHMT2, EIF6, EMSY, ESD, ETV6, FDFT1, FIP1L1, GATAD1, GATAD2A, GATAD2B, GPS2, GSE1, H1-10, HDAC1, HDAC10, HDAC2, HDAC3, HDAC4, HDAC5, HDAC6, HDAC7, HDAC8, HDAC9, HDIP1, HMG20A, HMG20B, IDH2, IKZF1, IKZF2, ING1, ING2, IPO5, IQCB1, KDM1A, KDM5A, KPNA1, KPNA3, KPNA4, KPNA6, MBD2, MBD3, MEF2C, MIDEAS, MIER1, MIER2, MIER3, MKI67, MME, MTA1, MTA2, MTA3, NARS1, NCOR1, NCOR2, NOP2, NUP50, NUP93, NUP98, P4HA1, PDIA3, PFDN2, PFDN5, PFDN6, PHB1, PHF12, PHF21A, PLAA, PML, PPP2R2A, PUF60, PWWP2A, RAC2, RB1, RBBP4, RBBP7, RBM14, RCC1, RCOR1, RCOR2, RCOR3, RERE, RREB1, SAP130, SAP30, SAP30L, SAXO6, SEC16A, SF3A1, SFN, SIN3A, SIN3B, SINHCAF, SLC25A10, SMARCC1, SMC1A, SMC3, SNRNP70, SRRM2, STAG2, SUDS3, SVIL, TBL1X, TBL1XR1, TCP1, TIMM50, TMPO, TNRC18, TOP1, TPM3, TPM4, TPR, TPX2, TRERF1, TRIM27, TRMT61A, TXNDC5, USP47, USP7, USP9X, VBP1, WDR5, YWHAB, YWHAE, YWHAG, YWHAH, YWHAQ, YWHAZ, ZBTB2, ZC3H11A, ZMYM2, ZMYM3, ZMYND8, ZNF217, ZNF512B, ZNF516, ZNF521, ZNF592, ZNF609, ZNF687, ZNF827, ZSCAN2

Column: msb201326-s2.xlsx-HDAC11-GENE_SYMBOL
Caption: Supplementary Table 2
Genes (124): ACIN1, ADNP, AGPS, AIFM1, AKAP8, AKAP8L, ATAD2, ATG2B, ATP2A3, BAG2, BAZ1B, BCLAF1, BDH1, CAD, CALU, CCT3, CCT4, CEBPZ, CLPB, CPT1A, DDX20, DDX27, DICER1, DKC1, DNAJA1, DNAJA2, DNAJA3, DNAJB11, DNAJB2, DNAJB6, DNTTIP2, EBNA1BP2, ERLIN2, ETV5, GCFC2, GCN1, GEMIN2, GEMIN4, H1-10, H3C1, HDAC11, HEATR1, HHIP, HJURP, HSD17B12, HUWE1, IGF2BP3, IK, IKZF1, KDM1A, MCCC2, MDN1, MLF2, MSH6, MYCBP2, NDUFA10, NOP2, NOP56, NUP133, NUP153, NUP85, NUP93, NUP98, OBI1, PAXBP1, PDCD11, PES1, PHIP, PML, PNN, POLR2A, POLR2B, PPAN, PPP6R1, PPP6R3, PRKDC, PRPF6, RB1, RBM12B, RBM14, RBM22, RBM28, RBM34, RCN1, RCN2, RCOR2, RIF1, RRP12, RUNX1, SEC16A, SF3A1, SF3B2, SLC25A42, SMC1A, SMC3, SMC4, SMN1, SNW1, SON, SRRM2, STAG1, SUGT1, SYNE2, TFIP11, THRAP3, TMPO, TTC27, TTF2, UBR5, UTP14A, UTP18, UTP4, UTP6, WDR33, WDR36, WDR74, WRNIP1, XAB2, YBX2, YBX3, YLPM1, ZFR, ZMYM2, ZNF326

Column: msb201326-s5.xlsx-HDAC1-GENE_SYMBOL
Caption: Supplementary Table 5
Genes (522): AARS1, ABCE1, ACADVL, ACLY, ACTB, ACTL6A, ACTN4, ACTR1A, ACTR3, ADAR, ADNP, AHCY, AIFM1, ALDOA, ANXA2, ARF3, ARF4, ARHGDIB, ARID2, ARID4A, ARID4B, ARID5B, ATAD2, ATAD3A, ATIC, ATP5F1A, ATP5F1B, ATP5F1C, ATP5MF, ATP5PO, ATXN2L, BAHD1, BAZ1B, BBX, BCL11A, BCL11B, BDH1, BEND3, BRMS1, BRMS1L, BUB3, C1QBP, C8B, CACYBP, CAD, CALR, CAND1, CANX, CAPZA1, CAPZB, CBFB, CBX3, CBX5, CCAR2, CCT2, CCT3, CCT4, CCT5, CCT6A, CCT7, CCT8, CDC5L, CDK2AP1, CDYL, CFL1, CHD3, CHD4, CLIC1, CLTC, COPA, COPB1, COPB2, CORO1A, CPNE1, CPSF1, CSE1L, CSNK2A1, CSNK2A2, CSNK2B, CTBP1, CTPS1, CUX1, DARS1, DCAF7, DCD, DDB1, DDOST, DDX1, DDX17, DDX24, DDX47, DDX5, DHRS2, DHX15, DHX9, DNAJA1, DNAJA2, DNAJA3, DNAJB11, DNAJC9, DNTTIP1, DOCK2, DPM1, DPYSL2, DSG1, DSP, DYNLL1, DYNLL2, EEF1A1, EEF1G, EEF2, EFTUD2, EHMT1, EHMT2, EIF3B, EIF3D, EIF3E, EIF3L, EIF4A1, EIF4A3, EIF6, ELAVL1, EMD, EMSY, ENO1, EPRS1, ERGIC1, ERP44, ESD, ESYT1, ETV6, EZR, FARSB, FASN, FBL, FDFT1, FDPS, FKBP4, FLG2, FLNA, FOXK1, FXR1, GANAB, GAPDH, GART, GATAD1, GATAD2A, GATAD2B, GCN1, GLUD1, GMPS, GNAI2, GNB1, GOT2, GPI, GRWD1, GSE1, GTF2I, H1-5, H2AZ1, H3C1, H4C1, HACD3, HADHA, HAT1, HBP1, HDAC1, HDAC2, HDIP1, HK1, HK2, HMG20A, HMG20B, HNRNPA1, HNRNPA2B1, HNRNPA3, HNRNPC, HNRNPD, HNRNPDL, HNRNPF, HNRNPH1, HNRNPH3, HNRNPK, HNRNPL, HNRNPM, HNRNPR, HNRNPU, HNRNPUL1, HNRNPUL2, HPRT1, HRNR, HSD17B12, HSP90AA1, HSP90AB1, HSP90B1, HSPA1A, HSPA4, HSPA5, HSPA8, HSPA9, HSPB1, HSPD1, IARS1, IDH2, IFI16, IGF2BP3, IKZF1, IKZF2, ILF2, ILF3, IMMT, IMPDH2, ING1, ING2, IQGAP1, IQGAP2, ISG15, KDM1A, KDM5A, KHDRBS1, KHSRP, KPNA1, KPNA2, KPNA3, KPNA4, KPNA6, KPNB1, L3MBTL2, LARS1, LBR, LCK, LCP1, LDHA, LDHB, LMNB1, LMNB2, LRPPRC, LUC7L2, MACROH2A1, MAGED1, MAGOH, MATR3, MBD2, MBD3, MCM2, MCM3, MCM4, MCM5, MCM6, MCM7, MDH1, MDH2, MGA, MIDEAS, MIER1, MIER2, MIER3, MKI67, MMS19, MORF4L1, MOV10, MRPL22, MSH2, MSH6, MSN, MTA1, MTA2, MTA3, MTHFD1, MYH9, NONO, NOP2, NOP56, NOP58, NPM1, NUCLEOLIN, NUDC, NUMA1, NUP155, NUP205, NUP93, OLA1, P4HA1, P4HB, PA2G4, PABPC1, PAICS, PARP1, PBRM1, PCBP1, PCBP2, PCGF6, PCMT1, PCNA, PDCD11, PDIA3, PDIA6, PFAS, PFDN1, PFDN2, PFDN4, PFDN5, PFDN6, PFN1, PGAM1, PGAM5, PGD, PGK1, PHB2, PHF12, PHF14, PHF21A, PHF21B, PHGDH, PKM, POLR2A, POLR2B, PPIA, PPP1CA, PPP2CA, PPP2R1A, PPP2R2A, PRDX2, PRDX6, PRKAG1, PRKAR1A, PRMT1, PRMT5, PRPF19, PRPF8, PRPS1, PSMA3, PSMA4, PSMA6, PSMA7, PSMB2, PSMD1, PSMD12, PSMD2, PSMD3, PTBP1, PUF60, PWWP2A, RACK1, RAD21, RAE1, RALY, RAN, RB1, RBBP4, RBBP7, RBM14, RBM39, RBMX, RCC2, RCOR1, RCOR2, RCOR3, RERE, RHOH, RLF, RNF2, RNH1, RPL10, RPL10A, RPL11, RPL12, RPL13A, RPL14, RPL17, RPL18A, RPL22, RPL23, RPL24, RPL27, RPL38, RPL5, RPL7, RPLP0, RPN1, RPN2, RPS10, RPS11, RPS13, RPS14, RPS15A, RPS16, RPS17, RPS18, RPS19, RPS2, RPS20, RPS25, RPS3, RPS3A, RPS4X, RPS5, RPS8, RPSA, RREB1, RUNX1, RUVBL1, RUVBL2, SAP130, SAP30, SAP30L, SDHA, SEC24C, SEC61A1, SERPINB12, SF3B1, SF3B3, SFMBT1, SFPQ, SIN3A, SIN3B, SINHCAF, SLC25A10, SLC25A11, SLC25A3, SLC25A5, SMARCA4, SMARCA5, SMARCB1, SMARCD2, SMC1A, SMC3, SMC4, SMU1, SNRNP200, SNRPB, SON, SPTBN1, SRPRB, SRSF1, SRSF3, SRSF7, SSR1, SSR4, SSRP1, ST18, STIP1, STOML2, SUB1, SUDS3, SUPT16H, SUPT5H, SYNCRIP, TARDBP, TARS1, TBL1XR1, TCF20, TCP1, TECR, TIAL1, TIMM50, TKT, TMEM33, TMPO, TNRC18, TOP2A, TOP2B, TPI1, TPX2, TRA2B, TRAP1, TRERF1, TRIM21, TRIM27, TRIM28, TRIP12, TRMT6, TRMT61A, TSHZ3, TSPYL2, TUBA1C, TUBA4A, TUBB, TUBB6, TUFM, U2AF2, UBA1, UBQLN4, UBR5, UGGT1, UPF1, USP11, USP7, VBP1, VCP, VDAC2, VIM, WDR1, WDR5, WDR77, XPO1, XPOT, XRCC5, XRCC6, YARS1, YBX1, YLPM1, YWHAB, YWHAE, YWHAG, YWHAQ, YWHAZ, ZBTB2, ZEB1, ZMYM2, ZMYM3, ZMYND8, ZNF217, ZNF296, ZNF512B, ZNF516, ZNF521, ZNF592, ZNF609, ZNF639, ZNF687, ZNF827

Column: msb201326-s5.xlsx-HDAC3-GENE_SYMBOL
Caption: Supplementary Table 5
Genes (560): AARS1, ACACA, ACADVL, ACLY, ACOT8, ACTB, ACTL6A, ACTN4, ACTR2, ACTR3, ADAR, AHCTF1, AHCY, AIFM1, AIMP2, AKAP8, AKAP8L, ALDOA, ANAPC1, ANKRD11, ANKRD12, ANXA2, AQR, ARCN1, ARHGAP4, ARHGDIB, ARID1A, ARID5B, ASNS, ATAD3A, ATAD3B, ATP1A1, ATP2A2, ATP2B4, ATP5F1A, ATP5F1B, ATP5F1C, ATXN2L, BAG2, BAG6, BCL11B, BDH1, BLMH, BUB3, C1QBP, C5, C6, C7, C8B, CACYBP, CAD, CALR, CAND1, CAPZA1, CAPZB, CARM1, CAT, CCAR2, CCP110, CCT2, CCT3, CCT4, CCT5, CCT6A, CCT7, CCT8, CDC5L, CDK1, CDK6, CEP170, CHCHD3, CLIC1, CLTC, CNOT1, COPA, COPB1, COPB2, COPG1, CORO1A, CORO7, CPNE1, CPSF1, CPSF4, CSE1L, CSNK2B, CTSD, CYB5R3, CYC1, CYFIP2, DARS1, DCAF7, DCD, DDB1, DDOST, DDX17, DDX20, DDX21, DDX39A, DDX3X, DDX5, DDX6, DHCR7, DHRS2, DHX15, DHX30, DHX9, DNAJA1, DNAJA2, DNAJA3, DNAJB11, DNAJB6, DNAJC10, DNAJC7, DNM2, DOCK2, DPM1, DPYSL2, DSG1, DSP, EDC4, EEF1A1, EEF1G, EEF2, EFTUD2, EIF3B, EIF3D, EIF3I, EIF3L, EIF4A1, EIF6, ELAVL1, ELP1, EMD, ENO1, EPRS1, ERGIC1, ERP44, ESYT1, ESYT2, ETFB, ETV6, EXOC4, EZR, F2, FAM120A, FASN, FDFT1, FLG2, FLII, FLNA, FOXK1, G6PD, GANAB, GAPDH, GAR1, GART, GCN1, GEMIN4, GEMIN5, GLUD1, GNAI2, GNB1, GPI, GPS2, GSDMA, GSE1, GTF2I, H3C1, H4C1, HACD3, HAT1, HAX1, HCFC1, HDAC1, HDAC2, HDAC3, HEATR1, HJURP, HK1, HK2, HLTF, HMG20A, HNRNPA0, HNRNPA2B1, HNRNPA3, HNRNPC, HNRNPD, HNRNPF, HNRNPH1, HNRNPH3, HNRNPK, HNRNPL, HNRNPLL, HNRNPM, HNRNPU, HNRNPUL1, HNRNPUL2, HPRT1, HRNR, HSD17B10, HSD17B12, HSP90AA1, HSP90AB1, HSP90B1, HSPA1A, HSPA4, HSPA4L, HSPA5, HSPA8, HSPA9, HSPB1, HSPD1, HUWE1, IARS1, IDE, IKZF1, ILF2, ILF3, IMPDH2, IQGAP1, IQGAP2, ISG15, JUP, KDM1A, KHSRP, KIF11, KIF23, KMT2E, KPNA3, KPNA4, KPNB1, LARP1, LARS1, LBR, LCP1, LDHA, LDHB, LGALS9, LMNB1, LONP1, LRPPRC, LRRFIP1, LSM12, MAGED1, MATR3, MCM2, MCM3, MCM4, MCM5, MCM6, MCM7, MDH1, MDH2, MKI67, MLEC, MLF2, MMS19, MOV10, MSH2, MSH6, MSN, MTHFD1, MTREX, MYH10, MYH9, MYO1G, N4BP2, NARS1, NBAS, NCAPD3, NCAPG2, NCKAP1L, NCOR1, NCOR2, NDUFS3, NFATC2, NIPSNAP1, NIPSNAP2, NONO, NOP2, NSUN2, NUCLEOLIN, NUDT21, NUMA1, NUP107, NUP155, NUP160, NUP188, NUP205, NUP214, NUP93, NUP98, OGDH, OSBPL8, P4HA1, P4HB, PA2G4, PABPC1, PAFAH1B3, PAICS, PARP1, PBRM1, PCBP1, PCBP2, PCM1, PCMT1, PCNA, PDCD6IP, PDCL3, PDIA6, PFAS, PFN1, PGAM1, PGAM5, PGK1, PHB1, PHB2, PHGDH, PJA2, PKM, PLOD3, PML, PNP, POLD1, POLR2A, POLR2B, PPIA, PPP1CA, PPP2CA, PPP2R1A, PPP2R2A, PPP6R1, PPP6R3, PRDX1, PRDX2, PRDX4, PRDX6, PRKAG1, PRKAR1A, PRKDC, PRMT1, PRPF19, PRPF40A, PRPF8, PSD4, PSMA1, PSMA3, PSMA4, PSMA5, PSMA6, PSMA7, PSMB1, PSMB2, PSMB3, PSMB4, PSMB7, PSMC2, PSMC3, PSMC5, PSMD1, PSMD12, PSMD2, PSMD3, PSMD8, PSME1, PTBP1, PTDSS1, PTER, PTPRC, PUF60, PUM1, PWP2, RACK1, RAD21, RALY, RAN, RANBP2, RASAL3, RB1, RBBP4, RBM25, RCC2, RCOR1, RCOR2, RDH11, RERE, RHOG, RHOH, RNF31, RP9, RPIA, RPL10A, RPL11, RPL12, RPL23, RPL27, RPL7, RPLP0, RPLP2, RPN1, RPN2, RPS10, RPS14, RPS15A, RPS16, RPS18, RPS19, RPS2, RPS20, RPS25, RPS3, RPS3A, RPS4X, RPS7, RPS8, RPSA, RREB1, RTRAF, RUNX1, RUVBL1, RUVBL2, S100A9, SAFB, SDF2L1, SDHB, SEC13, SEC16A, SEC23IP, SEC24C, SERPINB12, SERPINC1, SETD5, SF3B1, SF3B2, SF3B3, SFPQ, SLC25A1, SLC25A10, SLC25A11, SLC25A12, SLC25A17, SLC25A3, SLC25A4, SLC25A5, SLC3A2, SMAP2, SMARCA4, SMARCA5, SMARCC2, SMARCD2, SMC1A, SMC2, SMC3, SMC4, SMCHD1, SND1, SNRNP200, SNRPA1, SNRPB, SNRPD2, SON, SPTBN1, SQSTM1, SRPRB, SRRT, SRSF1, SRSF3, SRSF7, SRSF9, SSR1, SSR4, STAG2, STAT3, STAT5B, STOML2, STRN, SUPT16H, SUPT5H, TARS1, TBC1D5, TBCB, TBL1X, TBL1XR1, TCP1, TECR, TFRC, TIAL1, TIMM50, TIPRL, TKT, TMEM33, TMPO, TNPO1, TNPO3, TOLLIP, TOP2A, TOP2B, TP53, TPI1, TPX2, TRA2B, TRAP1, TRIM21, TRIM28, TRMT6, TRMT61A, TUBA1C, TUBA4A, TUBB, TUBB6, TUBGCP2, TUBGCP3, TXN, U2AF2, UBA1, UBAP2L, UBR4, UBR5, UGGT1, UNC45A, UPF1, USP11, USP15, USP4, USP5, USP7, USP9X, VAPA, VAPB, VARS1, VBP1, VCP, VDAC1, VDAC2, VIM, WDR6, WRNIP1, XAB2, XPO1, XPO5, XPOT, XRN2, YARS1, YBX1, YLPM1, YME1L1, YTHDF2, YTHDF3, YWHAB, YWHAE, YWHAG, YWHAH, YWHAQ, YWHAZ, ZC3HAV1, ZMYM2, ZMYM3, ZMYND8, ZNF217, ZNF609

Column: msb201326-s5.xlsx-HDAC5-GENE_SYMBOL
Caption: Supplementary Table 5
Genes (736): AARS1, AASDHPPT, ABCE1, ABHD14B, ACADM, ACAT1, ACAT2, ACLY, ACO2, ACOT7, ACSL3, ACTB, ACTN4, ACTR2, ACTR3, ADA, ADAR, ADH5, ADSS2, AHCY, AHSA1, AIFM1, AKR1A1, AKR1B1, ALB, ALDH9A1, ALDOA, ALDOC, ANP32E, ANXA2, ANXA5, ANXA6, APEX1, APRT, ARCN1, ARF3, ARF4, ARF5, ARG1, ARHGAP4, ARHGDIA, ARHGDIB, ARHGEF1, ARPC3, ARPC4, ATAD3A, ATIC, ATP2A2, ATP5F1A, ATP5F1B, ATP5F1C, ATP5PB, ATP5PD, ATP5PO, ATXN10, AZGP1, BCLAF1, BDH1, BID, BLMH, BLVRA, BOLA2, BUB3, C1QBP, C3, C4A, C6, C7, CACYBP, CALML5, CALR, CAND1, CANX, CAPN1, CAPZA1, CAPZA2, CAPZB, CARM1, CASP14, CAT, CBX5, CCAR2, CCT2, CCT3, CCT4, CCT5, CCT6A, CCT7, CCT8, CDSN, CEBPZ, CFL1, CHCHD3, CLIC1, CLTC, COPA, COPB1, COPB2, COPG1, COPS4, COPZ1, CORO1A, COX6C, COX7A2, CPNE1, CS, CSE1L, CSNK2A1, CSNK2B, CSTA, CTPS1, CTSD, CYB5R3, CYFIP2, DARS1, DAZAP1, DCD, DDB1, DDOST, DDX1, DDX17, DDX21, DDX3X, DDX47, DDX5, DDX50, DECR1, DEK, DHCR7, DHRS2, DHX15, DHX9, DKC1, DLD, DNAJA1, DNAJB1, DNAJB6, DNAJC9, DNM2, DOCK2, DPM1, DPYSL2, DRG1, DSC1, DSG1, DSP, DUT, DYNC1H1, DYNLL1, ECH1, EEF1A1, EEF1B2, EEF1D, EEF1E1, EEF1G, EEF2, EFTUD2, EIF2S1, EIF2S2, EIF2S3, EIF3A, EIF3B, EIF3C, EIF3D, EIF3F, EIF3I, EIF3K, EIF3L, EIF4A1, EIF4A3, EIF4E, EIF5A, EIF6, ELAVL1, ELOC, EMG1, ENO1, ENO2, EPB41L2, EPRS1, ERAP1, ERGIC1, ERH, ERLIN2, ERP29, ESD, ESYT1, ETF1, ETFA, ETFB, EZR, FABP5, FARSA, FARSB, FASN, FBL, FDFT1, FDPS, FERMT3, FH, FKBP4, FLG, FLG2, FLNA, FSCN1, FUBP1, FUS, FXR1, G6PD, GANAB, GAPDH, GART, GDI2, GFPT1, GGCT, GLO1, GLOD4, GLUD1, GMFG, GMPPA, GMPS, GNAI2, GNAS, GNB1, GOT2, GPI, GPX4, GSDMA, GSPT1, GSTP1, GTF2I, H1-10, H1-4, H1-5, H2AZ1, H3C1, H4C1, HACD3, HADH, HADHA, HADHB, HAT1, HBA1, HBB, HCFC1, HDAC1, HDAC3, HDAC5, HINT1, HINT2, HK1, HMGB1, HNRNPA0, HNRNPA1, HNRNPA2B1, HNRNPA3, HNRNPC, HNRNPD, HNRNPF, HNRNPH1, HNRNPH3, HNRNPK, HNRNPL, HNRNPM, HNRNPR, HNRNPU, HNRNPUL1, HNRNPUL2, HP1BP3, HPRT1, HRNR, HSD17B10, HSP90AA1, HSP90AB1, HSP90B1, HSPA1A, HSPA4, HSPA4L, HSPA5, HSPA8, HSPA9, HSPB1, HSPD1, HYOU1, IARS1, IDH2, IDH3A, IFI16, IGF2BP3, IKZF1, ILF2, ILF3, IMMT, IMP3, IMPDH2, IPO5, IPO9, IQGAP1, IQGAP2, ISG15, ISOC1, JUP, KDM1A, KHDRBS1, KHSRP, KIF11, KIF2A, KIF5B, KPNA4, KPNB1, LARP1, LARS1, LBR, LCP1, LDHA, LDHB, LGALS1, LGALS9, LMNB1, LRPPRC, LUC7L2, LYZ, MACROH2A1, MAD2L1, MAGED1, MAGOH, MATR3, MBOAT7, MCM2, MCM3, MCM4, MCM5, MCM6, MCM7, MCTS1, MDH1, MDH2, MEF2C, MIF, MOV10, MRTO4, MSH6, MSN, MT-CO2, MTA2, MTHFD1, MYH9, MYL6, MYO1G, NAA50, NAP1L1, NAP1L4, NAPA, NARS1, NASP, NCAPD2, NCOR1, NDUFS3, NIPSNAP1, NME1, NME2, NOC2L, NONO, NOP2, NOP56, NOP58, NPEPPS, NPM1, NRAS, NSUN2, NUCLEOLIN, NUDC, NUDT21, OLA1, OXCT1, OXSR1, P4HB, PA2G4, PABPC1, PABPC4, PAFAH1B2, PAICS, PARK7, PARP1, PCBP1, PCBP2, PCMT1, PCNA, PDCD6IP, PDHA1, PDHB, PDIA3, PDIA4, PDIA6, PEBP1, PES1, PFAS, PFKL, PFKP, PFN1, PGAM1, PGAM5, PGD, PGK1, PGM1, PGM2, PHB1, PHB2, PHGDH, PIP, PIR, PKM, PKP1, PLEC, PMVK, PNP, POLR2B, PPA1, PPA2, PPIA, PPIB, PPM1G, PPP1CA, PPP2R1A, PPP2R2A, PPP6R1, PRDX1, PRDX2, PRDX3, PRDX4, PRDX5, PRDX6, PREP, PRKCSH, PRMT1, PRMT5, PRPF19, PRPF8, PRPS1, PSAT1, PSMA1, PSMA2, PSMA3, PSMA4, PSMA5, PSMA6, PSMA7, PSMB1, PSMB2, PSMB3, PSMB4, PSMB5, PSMB6, PSMB7, PSMB8, PSMB9, PSMC1, PSMC2, PSMC3, PSMD1, PSMD13, PSMD14, PSMD2, PSMD3, PSME1, PSME2, PSPC1, PTBP1, PTGES3, PUF60, PWP2, PYGB, RAB10, RAB14, RAB1B, RAB35, RAB5C, RAB7A, RAB8A, RAC1, RAC2, RACK1, RAE1, RALY, RAN, RAP1B, RAP1GDS1, RARS1, RB1, RBBP4, RBM14, RBM25, RBM39, RBMX, RCC2, RFC2, RFC4, RFC5, RHOA, RHOG, RNH1, RPA1, RPIA, RPL10, RPL10A, RPL11, RPL12, RPL13, RPL13A, RPL14, RPL15, RPL17, RPL18, RPL18A, RPL19, RPL21, RPL22, RPL23, RPL23A, RPL24, RPL26, RPL27, RPL27A, RPL28, RPL29, RPL3, RPL30, RPL31, RPL35A, RPL37A, RPL38, RPL4, RPL5, RPL6, RPL7, RPL7A, RPL8, RPL9, RPLP0, RPLP1, RPLP2, RPN1, RPN2, RPS10, RPS11, RPS12, RPS13, RPS14, RPS15, RPS15A, RPS16, RPS17, RPS18, RPS19, RPS2, RPS20, RPS21, RPS23, RPS24, RPS25, RPS26, RPS27, RPS27A, RPS28, RPS3, RPS3A, RPS4X, RPS5, RPS6, RPS7, RPS8, RPS9, RPSA, RSL1D1, RTN3, RUVBL1, RUVBL2, S100A9, SAP18, SAR1A, SDHA, SDHB, SEC13, SEC22B, SEC23B, SEC24C, SEC61A1, SEPTIN6, SEPTIN7, SEPTIN9, SERPINB12, SERPINB2, SERPINH1, SF1, SF3B1, SF3B2, SF3B3, SF3B6, SFPQ, SFXN1, SHMT2, SLC25A1, SLC25A11, SLC25A3, SLC25A5, SLC3A2, SMARCA5, SMC1A, SMC2, SMC3, SMC4, SMU1, SND1, SNRNP200, SNRPA1, SNRPB, SNRPD1, SNRPD2, SNRPD3, SNRPE, SNU13, SOD2, SPTBN1, SRP68, SRP72, SRPRB, SRRT, SRSF1, SRSF3, SRSF5, SRSF6, SRSF7, SRSF9, SSBP1, SSR1, SSR4, SSRP1, ST13, STAT1, STAT3, STAT5A, STAT5B, STIP1, STOML2, STRAP, STT3A, SUB1, SUCLA2, SUCLG1, SUGT1, SUMF2, SUPT16H, SURF4, SYNCRIP, TAF15, TAGLN2, TALDO1, TARDBP, TARS1, TBCB, TBCD, TBL1XR1, TBL3, TCP1, TECR, TFRC, TGM1, TGM3, THRAP3, TIA1, TIAL1, TIMM44, TKT, TMED10, TMEM33, TMPO, TNPO1, TOP1, TOP2A, TOP2B, TPI1, TPT1, TRA2A, TRA2B, TRAP1, TRIM21, TRIM28, TUBA1C, TUBA4A, TUBB, TUBB6, TUFM, TXN, U2AF1, U2AF2, UBA1, UBA6, UBE2K, UBE2N, UBE2V2, UGGT1, UGP2, UPF1, UQCR10, UQCRC1, UQCRC2, USO1, USP11, USP5, USP7, VCP, VDAC1, VDAC2, VDAC3, VIM, VRK1, WARS1, WDR1, WDR77, WRNIP1, XPO1, XPO5, XRCC5, XRCC6, XRN2, YARS1, YBX1, YTHDF2, YWHAB, YWHAE, YWHAG, YWHAH, YWHAQ, YWHAZ, ZAP70, ZNF326

Column: msb201326-s5.xlsx-HDAC7-GENE_SYMBOL
Caption: Supplementary Table 5
Genes (407): AARS1, ACLY, ACTB, ACTN4, ADAR, ADSL, ADSS2, AHCY, AIFM1, ALDOA, ALDOC, ANXA2, APEX1, ARF3, ARF4, ARG1, ARHGDIB, ARPC3, ASNS, ATAD3A, ATIC, ATP5F1A, ATP5F1B, ATP5F1C, ATP5MF, ATP5MG, ATP5PO, AZGP1, BLMH, BOLA2, BPIFA1, BUB3, C3, C4A, C6, CACYBP, CAD, CALML5, CALR, CAND1, CANX, CAPZA1, CAPZB, CAT, CCAR2, CCT2, CCT3, CCT4, CCT5, CCT6A, CCT7, CCT8, CDC42, CEBPZ, CFL1, CHD4, CLIC1, CLTC, COPA, COPB1, CORO1A, CPNE1, CPSF6, CSE1L, CTBP1, CTPS1, CTSD, DCD, DDOST, DDX17, DDX39A, DDX39B, DDX3X, DDX41, DDX47, DDX5, DHRS2, DHX15, DHX9, DLD, DNM2, DNPEP, DPYSL2, DSG1, DSP, DYNLL1, ECH1, EEF1A1, EEF1B2, EEF1G, EEF2, EFTUD2, EIF3A, EIF3C, EIF3D, EIF3I, EIF3L, EIF4A1, EIF4A2, EIF4A3, EIF5A, ELAVL1, ENO1, ENO2, EPRS1, ESD, ETFA, FABP5, FDPS, FLG2, FLNA, FUBP1, G6PD, GANAB, GAPDH, GAR1, GART, GCN1, GDI1, GDI2, GLUD1, GNAI2, GOT2, GPI, GPS2, H1-5, H2AC6, H3C1, H4C1, HBB, HDAC1, HDAC2, HDAC3, HDAC7, HNRNPA1, HNRNPA2B1, HNRNPA3, HNRNPC, HNRNPD, HNRNPF, HNRNPH1, HNRNPH2, HNRNPH3, HNRNPK, HNRNPL, HNRNPM, HNRNPU, HNRNPUL1, HPRT1, HPX, HRG, HRNR, HSD17B10, HSP90AA1, HSP90AB1, HSP90B1, HSPA1A, HSPA4, HSPA5, HSPA8, HSPA9, HSPB1, HSPD1, IARS1, ILF2, IPO5, ISG15, ISOC1, JUP, KDELR1, KHDRBS1, KHSRP, KPNA3, KPNB1, LBR, LCP1, LDHA, LDHB, LGALS1, LMNB1, LRPPRC, LYZ, MACROH2A1, MAGED1, MATR3, MCM2, MCM3, MCM4, MCM5, MCM6, MCM7, MCTS1, MDH1, MDH2, MEF2C, MIF, MSH6, MSN, MT-CO2, MTHFD1, MYH9, MYL6, MYO1G, NAA15, NACA, NCOR1, NCOR2, NME1, NONO, NOP56, NPM1, NR3C1, NSUN2, NUDC, NUTF2, OLA1, OXCT1, P4HA1, P4HB, PA2G4, PAICS, PARK7, PCBP1, PCBP2, PCMT1, PCNA, PEBP1, PFN1, PGD, PGK1, PGM2, PHB1, PHB2, PHGDH, PIP, PKM, PKP1, PON1, PPIA, PPIB, PPP1CA, PPP2R1A, PRDX1, PRDX2, PRDX3, PRDX4, PRDX5, PRDX6, PRKDC, PRPF19, PRPF8, PSMA1, PSMA2, PSMA3, PSMA4, PSMA6, PSMB1, PSMB3, PSMC3, PSMC4, PSMC6, PSMD1, PSMD12, PSMD6, PSME2, PTBP1, PTGES3, RAB14, RAB1B, RAB35, RAB5C, RAC1, RAC2, RAN, RAP1B, RBBP4, RBM25, RBM39, RCC2, RHOA, RHOG, RPL10A, RPL11, RPL13, RPL13A, RPL14, RPL17, RPL18, RPL19, RPL22, RPL23, RPL27A, RPL28, RPL3, RPL30, RPL35A, RPL38, RPL6, RPL7, RPLP0, RPLP1, RPN1, RPN2, RPS10, RPS11, RPS12, RPS13, RPS14, RPS15, RPS15A, RPS16, RPS18, RPS19, RPS2, RPS20, RPS25, RPS26, RPS27A, RPS3, RPS3A, RPS4X, RPS5, RPSA, RTCB, RTN4, RUVBL1, RUVBL2, S100A7, S100A8, SEC22B, SEC23A, SEC23B, SEPTIN6, SEPTIN7, SEPTIN9, SERPINC1, SF1, SF3B1, SF3B3, SFPQ, SHMT2, SLC25A10, SLC25A11, SLC25A3, SLC25A5, SMARCC1, SMC1A, SMC4, SNRNP200, SNRPD1, SNRPD2, SNRPE, SRRT, SRSF1, SRSF10, SRSF3, SSBP1, SSR4, STAT5A, STIP1, STOML2, SUB1, TALDO1, TBC1D5, TBL1X, TBL1XR1, TCP1, TFRC, TIAL1, TKT, TNPO3, TOP2A, TOP2B, TPI1, TRA2B, TRIM21, TRIM25, TRIM28, TUBA1C, TUBA4A, TUBB, TUFM, TXN, U2AF1, UBA1, UHRF1, UQCRC2, USP11, USP5, VAPA, VCP, VDAC1, VDAC2, VIM, XPO1, XPO5, XPOT, XRCC5, XRN2, YARS1, YWHAB, YWHAE, YWHAG, YWHAH, YWHAQ, YWHAZ, ZG16B
